Gene lists read by software from the paper's tables and supplementary files (Rummagene). Names were converted to human gene symbols, whatever the organism studied; row order is not kept.

Genes (316): NUDT7 RPAP3 IL36R ADAMTSL2 ZNF880 PRAME GSG1L FCN2 GAREM1 CSK ZNF273 DLK2 GALNT6 CALCB LZTS2 ROBO4 DTHD1 RBAK NDP MLN PAGE4 SMARCD3 CEMIP EML2 PLEKHG6 ZNF331 WIZ PLEKHB1 DRD5 PC KIF1A PRDM6 SIK2 DCTN1 KCNB2 PIK3R5 ASTN1 EDARADD LMX1A VCAN GNL1 SLC44A2 GATM RGS19 ZXDC DLGAP2 FIGNL1 GNB2 TOM1L1 MAGEC1 MTIF2 MGAT3 TNNT2 MAD1L1 BMERB1 PRMT8 BBS2 VAMP2 ASPG MRGPRE BCCIP SLC1A7 CBLN4 COL2A1 GALNT17 RAB1B TMEM121 FTHL17 GPR4 MAP6D1 TBC1D5 GLRA1 ARF1 RBFOX1 ZNF471 GNG12 SPNS1 SEC62 TP73 MORN1 RTTN PKIG DRC4 ISLR EMP2 SCD5 AP3D1 PEG3 BGN ARRDC2 KCNQ2 KCNQ1 LRRC3B DAAM2 GALNT14 TNFSF13 EXTL1 NKX3-2 FZD9 ATP6V1E1 PRR16 WFDC11 LIN28A CILP2 DYNLL2 ZNF793 SCNN1G PPP1CC RNF149 USP29 FAM135B ALDH1L1 LRRC18 IGSF9B ZNF280B TFAP2E EXD3 STMN4 CNGA3 KIF6 SLIT2 NSG1 C4orf50 ANKRD34C FRK TRIM47 FXYD7 TRIM7 KLRG2 TSPAN9 TOMM20L SH3BP2 CRMP1 SYF2 PRIMA1 SPSB4 SLC4A5 FAM181A STPG3 CHRNA7 LYPD4 KCNA2 ZNF578 ZNF711 GML KCNH2 CITED4 RP1 ADAM8 SAMD11 NRXN3 OR8U8 MARCHF4 HTR3A SLC16A3 CA12 THRB ZNF710 PAK6 ZC3H12C NMB HOXC9 PCDH18 ZFHX4 TGFB1I1 SLC16A1 RSPO1 CTSG MUC17 FAM193B RHOBTB2 CADPS APOB CFAP45 IRF7 C10orf95 ANK1 MYRIP GP1BB MAGEH1 CHP2 NOS1 KCNA1 CLDN23 ODC1 RFC1 A1CF KCTD18 MDP1 ST6GAL2 PCDHB15 SGK3 MAOB SERPINA3 C14orf180 KCNA6 NFIX BCL11B TCAF1 MCRIP1 CRISPLD2 CFAP70 TMEM132C ZNF492 TMEM140 TCF23 MIS18A CALN1 BAIAP2L2 SLC4A8 TLE2 ZYX FANK1 TRIM68 MST1R TMTC1 CHL1 RNF144A NEU4 HPS4 SLC7A5 CST11 TAS1R2 TGM2 CENPV ADCY4 RPRM FBXO22 CTU1 ESR1 KIAA0930 SH3D19 LCTL SYCE2 IQSEC2 HSPA5 EDN3 RASGRP2 MSX1 ZNF454 CHRNA2 RPL17 TAGLN2 AJAP1 ZNF556 GPR139 NMNAT3 PROB1 ZNF107 ENOX1 MXRA8 LY6G5C GIMAP5 TMEM242 DAPK1 NALF2 LRIT1 TBX5 SLC6A3 VCX3A NAT16 BST2 SAMD1 JMJD8 ZNF324 LFNG SLC16A14 SNUPN PCYT1B TREX1 KLHL32 ADGRA1 MIEF1 CALCR HAPLN2 GJD2 BCOR SFSWAP BBS5 PON2 EIF4E3 B3GAT1 CASZ1 HOOK2 JAKMIP1 BMPR1B CDON PPP1R3C PLD6 AR DIRAS1 MOS KLK7 IGF2 ATP5MK SLC1A3 NCK2 NKX2-4 COL15A1 PSMA4 TRIOBP DNASE1L1 ZNF573 LRMDA CDH8 LYPD6 SLC51A ZSCAN1 ASCL1 CLDN5 KCNJ6 SLC33A2 NR4A3 CNOT12 PITPNM2 B3GALT4
Column: 12943_2017_610_MOESM2_ESM.xls-OVERLAP_1-Unnamed_1

Genes (228): DACH2 GSTP1 SFSWAP DSCAML1 GIMAP5 TGFBI PRIMA1 MAGIX IL36R ESR1 SPOCK1 MTIF2 CHRNA7 SLC51A HOXD10 NELL1 C10orf95 TOMM20L CBLN4 CLDN5 ZNF711 CHP2 COPS4 FEV GPC3 CADPS RFXAP RFC1 EDARADD ARHGDIG ZNF324 AJAP1 TCF23 ZNF454 COL5A3 LRRC3B EDIL3 SLC1A3 ARRDC2 KATNB1 SHROOM2 PKIG KLRG2 TGM2 KCNE4 PRM2 ZNF471 RSPO1 MEGF6 LRMDA PLEKHB1 DDO FZD9 TRIM68 GPR101 PSMA4 PLEKHG6 OPRL1 PRMT6 PPP1R3C TP73 NRXN3 SPSB4 RNF149 SH3GLB2 GP1BB ATP6V1E1 MIS18A BEND5 BCCIP ISLR GNL1 IRF7 RPAP3 CRMP1 COMT GPR4 DLK2 ZNF107 GNB2 IGF2 PPP1R1A GML ANK1 GALNT17 ZXDC TTLL10 ZNF681 WNT7B EDN3 KCNB2 ADAMTS18 KLHDC7A ROBO4 GPR139 PRAME KCNA1 HSD17B8 KCNA6 MCC ZNF280B OTOP2 PPP1R14A CFAP70 CALN1 DMRTC2 CALCB TNFSF13 RASGRP2 HLA-E CA12 DYNLL2 IGDCC3 NCK2 COL11A2 GABBR1 TBX5 PRMT8 LHFPL3 SLC16A3 LYPD4 ASCL1 FIGNL1 HTR3A PCDHB2 NDP CDH8 MYRIP SLC6A3 CHPF PDIA6 WIZ SLC1A7 SAMD11 POLE4 COL2A1 PRR16 PCYT1B BBS2 RPS18 APOB LIN28A ZSCAN1 CFAP45 MAOB CLDN23 SGK3 VAMP2 HOXC9 GATM ZFHX4 KLK7 VCAN KIF1A ADGRA1 ASTN1 TREX1 NR2E3 MAD1L1 DAPK1 NMB OTUD3 AQP5 MDP1 PEAK3 KIAA0930 MANEAL FANK1 ASIC2 ADAMTS19 DCTN1 RORA TMEM140 COL15A1 NSG1 MAP6D1 ZNF573 SHROOM4 CITED4 SEC62 ZNF578 MRGPRE DRC4 TMEM163 LRIT1 IGSF9B CNGA3 GPR39 SLIT2 MST1R CENPV ZNF273 SLC16A14 MOCS1 ST6GAL2 GALNT6 PCDHAC1 USP29 GPR35 NKX3-2 FAM135B PCDHA2 CHL1 SLC16A1 CILP2 MLN KCTD18 PCDHB15 MIF4GD MTURN TFAP2E RBFOX1 EPHA7 SLC4A8 CFAP46 B3GALT4 LDLRAD3 MARCHF4 AFF2 SCNN1G MARCHF11 VENTX BBS5 BCL11B SLC1A1 MIEF1 PAPPA XK
Column: 12943_2017_610_MOESM4_ESM.xlsx-ftm2-Genes_Annotated_Ku_2008

Genes (50): PRR16 NKX3-2 ZNF280B PRMT8 OTOP2 CNGA3 IGDCC3 ASIC2 GPR139 FAM135B ADAMTS18 PCDHAC1 BBS5 SPSB4 COL2A1 MANEAL PRIMA1 SLC6A3 EDN3 PAPPA LRRC3B KCNB2 KCNA6 GATM CHL1 ASTN1 MARCHF4 CDH8 HSD17B8 KCNA1 FEV MARCHF11 CBLN4 NELL1 COL11A2 DSCAML1 SCNN1G NRXN3 EDARADD RBFOX1 LHFPL3 CHRNA7 PPP1R1A CHP2 ASCL1 MYRIP SLIT2 GPR101 TFAP2E ZFHX4
Column: 12943_2017_610_MOESM4_ESM.xlsx-Tabelle1-AJAP1

Genes (25): TP73 IL36R COL15A1 HOXC9 CITED4 MTURN HOXD10 MCC RORA TGFBI SLC16A14 PPP1R3C ESR1 CA12 XK GP1BB NMB CLDN23 EPHA7 SGK3 AQP5 NSG1 GPR39 TMEM163 SPOCK1
Column: 12943_2017_610_MOESM4_ESM.xlsx-Tabelle1-SAMD11

Genes (18): PLCB4 TMEM163 LCP1 AREG GJA5 COX7B2 NDRG2 DAPK1 ZG16B AGR2 THY1 ENG CHRDL1 GMFG TPTE GALNT14 TNS4 GLB1L2
Column: 12943_2017_Article_610.nxml--Symbol
Caption: pattern influences expression of genes contributing to the ITIH5 induced, tumor suppressive phenotype of MDA-MB-2**3**  Genes 3-fold up-/downregulated by ITIH5TNS4CHRDL1AREGAGR2GLB1L2TMEM163ZG16BTPTENDRG2GJA5GALNT14DAPK1COX7B2PLCB4GMFGTHY1ENGLCP1

Paper: PMC5322623
